Paper: PMC13774771
Source: Rummagene, which extracts columns of genes from supplementary tables. Genes are given as human symbols even where the study used another organism, and not in the table's order.

Column: v1.xml-TABLE_1-Protein_Complex
Genes (11): ADAR, ATRX, BLM, FANCM, FEN1, RAD51, RTEL1, TCOF1, TERF1, UPF1, WRN
